Paper: PMC12129712
Source: Rummagene, which extracts columns of genes from supplementary tables. Genes are given as human symbols even where the study used another organism, and not in the table's order.

Column: JCMM-29-e70572.nxml-TABLE_4-Targets
Genes (11): A1BG, ABCA1, CASP3, HIF1A, KDM4D, NFE2L2, PRKAA1, REG3G, SAE1, SREBF1, SREBF2

Column: JCMM-29-e70572.nxml-TABLE_5-Targets
Genes (17): AKR1C3, CGA, EGFR, ELAVL1, ERBB2, ESR1, HDAC6, MAP1LC3B, MBNL2, MCCC2, NR3C1, PIK3R2, PSMA7, PSMB3, TUBA1A, TUBA1C, TUBB
